Paper: PMC7068944
Gene lists read by software from the paper's tables and supplementary files (Rummagene). Names were converted to human gene symbols, whatever the organism studied; row order is not kept.

Column: 12885_2020_6605_MOESM8_ESM.xlsx-Suppl_Table_S8-782_immunogenes-x
Caption: cellular composition of infiltrates from 20 solid cancers. We have used their list of 7**8**  Additional file 8: Table S8. Genes used for the analysis of the global immune activity of tumors
Genes (767): CD63, TIPIN, BMI1, DNAJC12, C5orf15, AHCYL2, DOCK9, ETS1, MICA, CEACAM3, IGF2, INKA2, CCL14, IL12A, FRMD4A, CD37, HUNK, CLEC4C, IARS1, DARS1, DAB1, DLC1, MOCOS, CD33, TRAF3IP2, APOL3, UPP1, UPK3A, PILRA, SIGLEC14, CD70, ACTG1, PRDX1, CD302, GNG7, GSS, MYL6B, CSE1L, EIF3M, CCR7, BASP1, AQP9, GM2A, LTC4S, GPRC5C, IL1RN, ADAM28, FCER1G, SIGLEC9, CD101, PRSS23, CRTC3, PRC1, CRYBB1, C2CD4A, FCN1, RALB, SNURF, FZR1, TPK1, CLIC3, TIMM13, APOBEC3A, BLK, CARD8, ST3GAL6, IKZF1, XPO6, FERMT3, STAC, PQBP1, RNF128, MLST8, KLF5, GPR65, AKT3, CENPF, CLCN5, CD53, KLRG1, CLEC10A, ASGR1, ERBB3, GLS2, USP9Y, RUNX2, STAT5A, SIGLEC7, SIRPG, KLRC1, CCL4, GATA2, ANXA5, DGKH, CMKLR1, CCL26, PTGS1, STAP1, GATA3, IL18BP, AHNAK, DBNL, NCR1, PIK3IP1, IL17RA, TNFRSF11A, CREB1, B3GALNT1, CTSZ, C3AR1, ST8SIA4, TFEC, ABCA1, FGF7, RAB27B, IRF1, SIT1, KIRREL3, DAPK2, NEFL, GZMH, CD1D, MFAP3L, IVNS1ABP, LAMP2, CYTH1, ENG, RYR1, MS4A2, CDKN3, TOGARAM2, FGF2, SIGLEC10, NAA16, IL3RA, CYBB, CD8A, CDH2, TRAF1, IL23A, RAB1A, FYN, SH2D6, STAT5B, BIRC3, CPA3, HSD11B1, DPP4, EIF1, HSPA6, HIGD1A, ATP6V1A, FCGR2A, SPIB, NOS2, PTGS2, DDX17, NME8, ABAT, DAZAP2, RGS16, NR4A3, FSTL1, LAIR2, IGF1, NOTCH3, SLC35B3, FCRLA, IL34, IL17A, LCK, FUT4, PLAU, CD55, FOSB, COL5A3, CD4, OSBPL1A, SEC14L1, TRIB2, FURIN, FCRL6, NIBAN3, DPYD, DYNLL1, CD207, RGS1, VNN2, KIR2DS5, CD48, HVCN1, PDCD1, C1QC, PTGDR2, GPR183, NPL, PGGHG, ATP10D, GRB2, IFITM2, MAK, PNPLA6, MDH1, ATP6V1B2, ADA2, KIR2DL3, MS4A6A, C1QB, CFL1, TMED2, CCL21, MNDA, CCL13, CPM, CTSD, TMPRSS3, SIGLEC8, YBX2, SLC6A4, MICAL3, LILRA5, NKG7, EZH2, SDCBP, CYLD, KLHL7, SYNM, TOX4, RRAGD, ZAP70, TNFRSF17, TNFAIP2, EXO1, F11R, ITIH2, NCAM1, CMA1, CYRIA, IL32, ITGB1, CHST12, ITGA2B, LIME1, GBP3, CLEC9A, IL10RB, FUCA1, RAET1E, TYRO3, CYP27A1, BBS12, ADAM12, TNFSF14, RPS24, FCGR1A, CTSG, FKBP4, MMP15, LRRC42, CD79B, COL4A1, ITK, NCF1, CD84, KIR2DL1, CD109, CXCR2, DLL4, GAB3, IGSF6, SORL1, GPR18, AMPD2, CD47, PSMC4, TRAT1, FZD2, ADCY9, ADAMTS12, RPS7, RCSD1, CCR2, HEY1, PLEK, GDE1, CSRP2, COL4A4, EMP1, GPR27, ARHGAP15, CD72, MMD, CD300LB, THBD, CD22, MICB, EIF4A1, LST1, IFI16, SPP1, DAPK1, BIRC5, MSRB1, GNAI1, PARVG, UBD, ICAM3, MS4A1, KIR2DL2, FABP1, CAVIN2, AIF1, THUMPD2, PDIA4, MGAM, MC5R, CCL5, TREML1, MBP, ADAMTS3, TNFRSF6B, METRNL, RETNLB, CXCR6, FTL, DRC2, CR2, B3GALT2, COX7A2L, CD151, CSF1, CCR5, NRP1, HOXA1, BCL2, HAPLN3, CCL18, CCL3L1, AKR7A3, HLA-DQA2, RNF141, CDK5R1, L1CAM, GREM2, CDHR1, REPS1, GZMM, METTL21A, CTSS, ASGR2, CFP, PDCD1LG2, MARCO, SMCO4, FADD, FCGR2C, CD14, DCAF12, HRH1, BCL6, SLC18A2, ACADM, CASP5, GRIN1, OGT, ADGRE1, FOSL1, DUSP2, CD69, RTKN2, HLA-DQA1, CD7, FOXP3, CD3G, CCL1, HLA-DOB, PTGER2, ACAP1, GMPR, DUSP6, DAB2, WIPF1, SELE, PTGES2, CD83, HELLS, RNF125, GSTA4, MMP25, SMAD4, FCRL4, CAPZA1, EVI5, LMNB1, CCDC88A, DYRK2, KRT80, ULBP1, ALOX15, CLEC7A, CAMTA1, AHSA1, CCL23, FES, FCGR2B, BTNL8, HLA-E, ZCRB1, BST2, ALDH9A1, TMBIM6, FCRL2, MAN1B1, GZMA, STEAP4, GABARAP, SIGLEC6, HAVCR1, GASK1B, CD36, LRP1, CEBPA, KRT23, SLC7A7, SOX5, P2RX5, PSAT1, MARCKSL1, CLEC1A, AHCYL1, ZCCHC2, CD52, HTR2B, KIR2DS4, ATP5F1A, IDH3A, ADGRE3, PHRF1, HK3, ACP5, FPR2, ABCB1, STAB1, ENC1, CDH3, SCG2, F12, IL17RC, CD3E, GEMIN6, HS2ST1, RETREG1, KIR2DS1, CSNK2A2, BST1, ALCAM, HLA-DMB, STX4, ACTN4, BACH2, HS3ST1, RRP12, PDCD6, SLC15A3, HAL, ENTPD5, CCNA1, CD200, PDPN, ATM, CD19, TNFRSF1A, MINPP1, UQCRB, DACH1, ACTR3, UBASH3A, ICAM2, LONRF3, DAPP1, CSTA, VNN1, S100A8, KDM4C, CNR2, SLA, IL2RB, AICDA, KIR3DL2, CBX6, CCL3L3, VIM, MAGED1, EXOSC9, CCR9, NFATC2IP, C1orf54, SFXN3, TCL1A, IL17F, FST, ELMOD3, RPS9, CD180, CTBS, EMP3, TSLP, CD86, PORCN, RDX, CASQ1, GFPT2, CLEC17A, CD209, IL21R, SAV1, XRCC6, FABP5, S100A9, EXOC6, KIR3DL1, CD300LF, CFHR3, PTGIR, CDC5L, FCRL1, B3GAT1, C1orf162, FN1, CDA, P2RY14, HDAC9, CCNA2, CNPY3, NRP2, BZW2, SRA1, BCL2L1, GPR137B, ATP5F1B, CCNB1, LILRB5, CLEC5A, LGMN, TNFRSF10C, ALDH3A2, FCGR3A, LAMC1, GIPR, HLA-DPB1, CD59, RHOA, BTN2A2, FGF18, TREML4, AMT, SERTAD2, CSF3R, CD68, SLAMF9, LCORL, SETD7, SPCS3, CREB5, NDUFB9, FCGR3B, CD3D, DUSP14, ITGB4, FLT3LG, ABCD1, VCAM1, TEX264, MMP12, CDK5, LTK, CASP3, CD40, NCR2, ATIC, CA2, INPP5F, F13A1, PROK2, TLR8, RNASE2, ANK1, GNLY, ITGAL, MAPK7, ARHGAP10, COL23A1, SH3KBP1, C1GALT1C1, ATP5MG, CTPS1, PSAP, RNASE3, NFKBIA, CXCR1, AQP3, IL5RA, MYC, ELMO2, BTN3A2, P2RY10, PDE6C, CSF1R, RBMS3, LIPA, CXCL1, PTRH2, NCOA4, MPZL1, CCL20, DAXX, KLHL21, HNMT, CD160, SAMSN1, CD6, NTRK1, UBA52, ESCO2, CREB3L4, CD38, IL4R, DEPDC5, CD27, IFT80, FASLG, CLTB, BRIP1, C2CD4B, FUT5, GUSB, TACSTD2, CLIC2, PKD2L2, CNR1, GPX1, FCAR, RUBCN, KNTC1, ASB2, RPL37A, FBXO30, ANKRD22, SKAP1, TREM1, LAMP3, DDX55, IL17C, PLA2G4A, PDE4B, CSF2RA, DOC2B, MPL, ITGB2, NUF2, SELP, PDGFRL, AXL, CAPG, WNT5B, CRTAM, CD2, HLA-DPA1, CETN3, S100A4, CEACAM8, TBX21, SIGLEC5, ISM2, ZEB2, CCT6B, FRAT2, ADAM8, TRADD, SP100, C5AR2, HDGFL2, HIVEP2, DHFR, ITGA9, SELL, CLEC4A, AIM2, SIK1, IL26, FCRL3, CD96, GPR25, GATM, ADRM1, LRRC32, CDC25C, TAGAP, PKM, ARHGAP25, DLEU7, ALDH1A2, RARA, ITGAM, OFD1, IRAG2, NUCB2, FCER1A, ILDR1, RAE1, CXCR4, CHRM3, SIGLEC1, FCRL5, ABHD3, CYP27B1, CALD1, KIR2DS2, TNIP2, MRC1, CSTB, LGALS1, KANK2, GPSM3, CD300E, TREM2, KRT86, RAB38, CFLAR, S100A12, GPT2, TIGIT, GLUD1, GZMK, HSPA4, BCL11B, IGFBP5, PHLDA1, GLIPR1, CRTC2, TAL1, PNOC, KIF11, LSP1, KLRF1, FFAR2, IL17RE, TLR9, CNPY4, SLC25A37, CHST15, HSPB6, ITGA4, LDB3, PELO, TXNIP, ABTB1, FPR1, AKNA, ENPP1, HDC, CSF2, CDC7, NOL11, EGR3, SIRPA, ARL1
